Paper: PMC9995306
Gene lists read by software from the paper's tables and supplementary files (Rummagene). Names were converted to human gene symbols, whatever the organism studied; row order is not kept.

Column: 41431_2022_Article_1260.nxml--Gene_s
Caption: Mitochondrial Fatty Acid Oxidation Disorders (FAOD, Table **1**)  Main clinical symptoms and routine blood test results when symptomatic of mitochondrial fatty acid oxidation disorders (FAOD)SLC25A20CPT1AHADHAETFA, ETFB or ETFDHHADHSLC22A5CPT2ACADVLHADHA HADHBACADMACADSETFDH
Genes (10): ACADM, ACADS, ACADVL, CPT1A, CPT2, ETFDH, HADH, HADHA, SLC22A5, SLC25A20
